Paper: PMC11627375 (part 3 of 3)
Gene lists read by software from the paper's tables and supplementary files (Rummagene). Names were converted to human gene symbols, whatever the organism studied; row order is not kept.

Column: pgen.1011490.s014.xlsx-S9_Table-Gene_symbol
Genes (271): ABI3, ACADS, ACAT1, ACO2, ACOXL, ADAP2, ADAR, ADSL, AIRIM, ALKBH8, ANKRD63, ANP32E, AP1B1, ARMC3, ARNT, ASCL2, ATAD5, ATAT1, ATP2B4, ATP5MC1, B4GALNT2, BABAM1, BCL2L11, BMI1, BOLA1, BRD9, BZW1, C11orf21, C15orf62, CABP1, CACNA1I, CALCOCO2, CASP10, CASZ1, CATSPERT, CBX1, CCDC117, CCDC32, CCDC91, CCHCR1, CD81, CDCA7, CDCA7L, CDKAL1, CDKN2B, CFLAR, CHRNB2, CKS1B, CLK1, CLPTM1L, COL1A1, COMMD3, COMMD3-BMI1, COPRS, COPZ2, CSF3R, CTSS, CUL5, CYBRD1, DCPH1, DDA1, DESI1, DFFA, DLL4, DLX2, DLX3, DLX4, DNAH11, DNALI1, DOCK2, DYNC1I2, E2F3, EBLN1, EFNA3, EFNA4, EIF2AK4, ELMOD1, EMID1, ESR1, EVI2A, EVI2B, EWSR1, EXPH5, FAM117A, FGF10, FLACC1, FOXI1, GCHFR, GCN1, GMFG, GNGT2, GNL2, GOLPH3L, GOLT1A, GORASP2, GOSR1, GPX5, GPX6, GSTCD, H2AC18, H2AC19, H2AC20, H2AC21, H2BC21, HAUS8, HCN1, HLA-DRA, HMGCS1, HNF1A, HOXB13, HSCB, HYCC2, IFNL1, IFNL2, IFNL3, IFNL4, IGF2BP1, INAFM2, INPP5B, ITGA3, ITGA6, ITGB8, KAT7, KCNN3, KCNQ1, KLF5, KNL1, KREMEN1, KRTCAP2, LMO4, LPCAT1, LSP1, MANEAL, MCHR1, MDC1, MEAF6, MIEF1, MLEC, MOB2, MPP4, MRPS15, MRPS30, MRTFA, MSI1, MSTO1, MTAP, MTMR11, MYO9B, NDUFB3, NF1, NFE2L1, NGFR, NIF3L1, NNT, NOP58, NOTCH4, NPAT, NPR1, NR2F6, NUCKS1, NXPH3, OCEL1, OPTC, OR14J1, OR2B3, OR5V1, ORC2, OTUD7B, PAIP1, PAK4, PAK6, PBXIP1, PDK2, PEX14, PHB1, PHOSPHO1, PIDD1, PLCB2, PLEKHA6, PLEKHO1, PLS1, PMVK, PNPLA2, POLR3H, POP5, PPA2, PPIL3, PPP1R10, PPP1R14A, PPP1R9B, PRAC1, PRAC2, PRR15L, PSORS1C1, PSORS1C2, PTHLH, RAB11FIP4, RAB13, RAD51, RGS17, RHBDD3, RHOV, RMDN3, RMND1, RPLP0, RPLP2, RPS19BP1, RPS27, RPUSD2, RSPO1, SACK1F, SAMD14, SAMD4B, SGCA, SGSM3, SHC1, SHE, SIPA1L3, SIRT4, SKIDA1, SLC25A21, SLC35B1, SLC6A18, SLC6A3, SMIM38, SNIP1, SNRPE, SNX11, SOX13, SPINT1, SPINT2, SPOP, ST13, STRADB, SV2A, TAC4, TBX3, TDRD10, TEF, TEFM, THBS3, TLK1, TMEM237, TMEM92, TNRC6B, TOB2, TRAK2, TRIM27, TRIM31, TRIM46, TRIP13, TRPM5, TSPAN32, TSSC4, TTLL6, UBE2Q1, UNC119B, USE1, USHBP1, VGLL3, VPS45, WDR87, XBP1, XPNPEP3, XRCC6, YIF1B, ZBED6, ZC3H11A, ZFP36L1, ZNF652, ZNRF3
